Paper: PMC8493092
Gene lists read by software from the paper's tables and supplementary files (Rummagene). Names were converted to human gene symbols, whatever the organism studied; row order is not kept.

Column: DataSheet1.XLSX-Supplementary_table_4-Gene
Caption: Click here for additional data file
Genes (15): PMEPA1, SCML1, CPEB2, ATP2B1, NDRG4, SLC6A6, COL7A1, CSF1, DAAM2, STC1, FOSL1, ETNK1, SPARC, SLC7A5, HOMER1

Column: DataSheet1.XLSX-Supplementary_table_7-Gene
Caption: Click here for additional data file
Genes (9): SCML1, ANKRD13B, ARHGEF19, TRAF5, ABCB6, CDC73, GGCT, HELLS, COL7A1

Column: fgene-12-684002.nxml--lncRNAs
Caption: on this critical KCNQ1OT1 hub gene. Based on a hypergeometric test and correlation analysis (**Table 2**)  Hypergeometric test and Correlation analysis for mRNAs selectionANKRD13BCOL7A1HELLSTRAF5SCML1ARHGEF19GGCTABCB6CDC7
Genes (18): EPHB4, PMEPA1, TARBP1, MET, COL1A1, SCML1, CSF1, MIER3, ANKRD13B, PI15, TTYH3, SOX12, CDC7, FOSL1, HECW2, CPEB2, ATP2B1, ATP11A

Column: fgene-12-684002.nxml--Genes
Genes (9): GGCT, ANKRD13B, TRAF5, ARHGEF19, ABCB6, COL7A1, CDC7, HELLS, SCML1
